Paper: PMC10300613
Source: Rummagene, which extracts columns of genes from supplementary tables. Genes are given as human symbols even where the study used another organism, and not in the table's order.

Column: mmc3.pdf-137-Affected_Gene; mmc1.pdf-119-Affected_Gene
Caption: Document S2. Article plus supplemental information
Genes (6): RHCE C18orf54 ADGRB3 CNTN5 ZNF83 UGP2

Column: mmc3.pdf-138-Unnamed_1; mmc1.pdf-120-Unnamed_1
Caption: Document S2. Article plus supplemental information
Genes (20): MFN1 TRPV3 USP40 PLAC9 RAD18 ZNF100 NEK1 GGT6 PATJ CTU2 NLRP5 ZBTB35 PROCR SPNS2 MEOX1 TRIM67 MGAM MPHOSPH9 TBL3 WDR70
